Paper: PMC12883988
Source: Rummagene, which extracts columns of genes from supplementary tables. Genes are given as human symbols even where the study used another organism, and not in the table's order.

Column: sfaf345.nxml-Table_2-Gene
Genes (12): RPGRIP1L, COL4A3, APOL1, INVS, NUP160, CLCN5, PAX2, TTC21B, COL4A4, INF2, PKHD1, COL4A5
